Gene lists read by software from the paper's tables and supplementary files (Rummagene). Names were converted to human gene symbols, whatever the organism studied; row order is not kept.

Genes (60): MFAP5, HLA-DRA, PCDH8, IL21R, TGM1, MYL4, MPEG1, CSF3R, WDFY4, CA3, CD3G, CFHR3, WFDC2, RYR3, IFI6, SLAMF6, SLC16A5, GPX3, VPREB3, IL1B, SYNPO2, PLIN1, HSPB6, MAP1A, CCL8, RGS4, CILP, CLNK, CD74, XCL1, PRUNE2, LAT, LCK, ISG15, IL2RB, XIRP2, MYOC, DNASE1L3, CD7, COL1A2, SULT2A1, CD3E, ARHGAP22, HLA-A, CYP4F2, CYP26A1, POSTN, NMRAL1, TNNT2, CPVL, ACTC1, IRF8, CTSW, ANKH, SLC40A1, SPP1, ITM2A, CATSPER2, SCTR, CXCL10
Column: 12983_2021_Article_424.nxml--DEGs
Caption: with 43 DEGs, and the remaining tissues each showed fewer than 10 DEGs (Fig. **2**)  Differentially expressed genes (DEGs) identified in each tissuePectoral muscleDNASE1L3CLNKACTC1TNNT2CXCL10SLAMF6IL21RVPREB3CD3GXCL1CD7WDFY4IRF8CPVLMYL4RYR3LCKPRUNE2XIRP2CD3EIL2RBLATMPEG1ITM2ACTSWCILPGPX3CD74ARHGAP22SYNPO2HLA-DRAPOSTNPLIN1MFAP5COL1A2MAP1AHSPB6SLC16A5CATSPER2CSF3RCYP4F2IL1BCCL8HeartISG15IFI6BrainCYP26A1CFHR3LiverHLA-ASULT2A1ANKHSPP1WFDC2RGS4TGM1CochleaSCTRSLC40A1MYOCSmall intestineCA3NMRAL1PCDH8

Genes (77): NDUFA8, COX7B, ATP6V1H, NDUFB9, ATP12A, NDUFB8, NDUFA1, ATP5MC3, NDUFS8, COX15, ATP5ME, ATP6V1G1, NDUFB11, ATP5F1A, COX6C, ATP6V0C, ATP5PB, NDUFB5, UQCRC2, NDUFB7, COX4I1, PPA1, NDUFV2, NDUFB10, ATP6V1D, CYC1, NDUFA7, ATP5PO, COX8A, ATP6V0D1, ATP5F1D, ATP5PD, COX7A2, NDUFS5, ATP6V0B, NDUFB3, COX5B, UQCRB, ATP6V1G2, ATP5F1B, NDUFA13, NDUFB4, NDUFS6, UQCRQ, ATP5MC2, COX7A1, ATP6V1C1, ATP6V1F, ATP6V1E2, NDUFS4, SDHC, COX5A, COX10, NDUFS3, ATP6V1A, COX6B1, NDUFC2, NDUFA2, COX11, ATP5F1C, NDUFA6, UQCRH, ATP6V1E1, NDUFS2, SDHD, NDUFA3, COX4I2, NDUFV1, ATP4A, LHPP, NDUFS1, PPA2, COXFA4, COX6A1, NDUFB2, ATP6V0E1, ATP6V1B2
Column: 12983_2021_424_MOESM9_ESM.xlsx-Sheet1-Table_S6_List_of_77_nuclear-encoded_OXPHOS_genes_used_in_Shen_et_al_2010
Caption: a. himalayanus (G. Li, unpublished data) using BWA-MEM with default parameters [45]. SAMtools Version 1.**9**  Additional file 9: Table S6. List of 77 nuclear-encoded OXPHOS genes used in Shen et al. (2010)

Paper: PMC8419968
